Paper: PMC10647991
Source: Rummagene, which extracts columns of genes from supplementary tables. Genes are given as human symbols even where the study used another organism, and not in the table's order.

Column: ACM2-24-e14160.nxml--Item
Caption: Recommended tests are described below in Tables 3, **4**  Dosimetry testsD1D2D3D4D5D6D7D8D9D10D11D12D13
Genes (7): ACKR2, CENPX, DIO2, DIO3, MAB21L3, UBA7, USE1
